Paper: PMC5807510
Gene lists read by software from the paper's tables and supplementary files (Rummagene). Names were converted to human gene symbols, whatever the organism studied; row order is not kept.

Column: 41525_2018_45_MOESM1_ESM.docx-0-Diagnosis_inc_possible_Dx
Caption: for interpretation. On average, infants receiving rWGS had 5.9 phenotypic features (range 1–17; Table **S1**)  Supplementary Material 1
Genes (16): ALG1, ARID1A, ASPM, CHRNA4, DNAH11, GLRA1, KCNT1, MTM1, NR3C2, PHOX2B, PIEZO1, PURA, RYR1, SCN5A, SOS1, ZFP57
